Gene lists read by software from the paper's tables and supplementary files (Rummagene). Names were converted to human gene symbols, whatever the organism studied; row order is not kept.

Genes (9): ABCG5 ABCG8 APOB APOE LDLR LDLRAP1 LIPA PCSK9 SLCO1B1
Column: main.nxml-Table_1-Gene; mmc1.docx-0-Gene; mmc1.docx-2-Gene; mmc1.docx-3-Gene

Genes (7): ABCG5 ABCG8 APOB LDLR LDLRAP1 LIPA PCSK9
Column: main.nxml-Table_2-Gene

Genes (10): ABCG2 ABCG8 APOE CELSR2 HFE MYLIP NYNRIN SLC22A1 SLCO1B1 ST3GAL4
Column: mmc1.docx-1-Gene; mmc1.docx-4-Gene

Paper: PMC11719334
